Paper: PMC11594627
Gene lists read by software from the paper's tables and supplementary files (Rummagene). Names were converted to human gene symbols, whatever the organism studied; row order is not kept.

Column: ijms-25-12379.nxml-Table_3-Biomarker
Genes (6): GBA1 LRRK2 PINK1 PRKN SNCA VPS35
